Paper: PMC13547321
Source: Rummagene, which extracts columns of genes from supplementary tables. Genes are given as human symbols even where the study used another organism, and not in the table's order.

Column: v1.xml-Table_4-Function_number
Genes (10): F12, F9, F3, F5, F2, F7, ATP5PF, F11, F10, F8
